Gene lists read by software from the paper's tables and supplementary files (Rummagene). Names were converted to human gene symbols, whatever the organism studied; row order is not kept.

Genes (1317): AAAS, AARS1, AASS, ABCB7, ABCB8, ABHD11, ABHD16A, ABHD16B, ACAA2, ACAD10, ACAD8, ACADM, ACADS, ACADVL, ACAT1, ACAT2, ACE, ACLY, ACO2, ACOT13, ACOT9, ACP1, ACR, ACRV1, ACSBG2, ACSL1, ACSL3, ACSL4, ACSL5, ACSL6, ACTG1, ACTL10, ACTL7A, ACTL7B, ACTL9, ACTR2, ACTRT2, ACTRT3, ACYP1, ADA, ADAM2, ADH5, ADO, ADRM1, ADTRP, AGA, AGK, AGO2, AGPAT2, AGPAT3, AGXT2, AHCY, AHSG, AIFM1, AK1, AK2, AK7, AK8, AKAP12, AKAP14, AKAP3, AKAP4, AKR7A2, ALB, ALDH1A2, ALDH2, ALDH4A1, ALDH9A1, ALDOA, ALKBH6, ALMS1, ALPL, AMN1, AMZ2, ANG, ANKAR, ANKRD45, ANO10, ANO5, ANPEP, ANTXRL, ANXA1, ANXA11, ANXA2, AP1B1, AP1G1, AP1M1, AP2S1, AP3S1, APEH, APOA1, APOO, APP, AQP7, ARF1, ARF4, ARF6, ARFGEF1, ARG1, ARG2, ARHGDIA, ARL1, ARL4A, ARL8B, ARL9, ARMC6, ARMC8, ARSA, ART3, ASB5, ASL, ASRGL1, ATAD1, ATAD3A, ATL3, ATP11B, ATP1A1, ATP1A2, ATP1A3, ATP1A4, ATP1B2, ATP1B3, ATP2B4, ATP5F1A, ATP5MC3, ATP5ME, ATP5MF, ATP5MG, ATP5MK, ATP5PD, ATP5PF, ATP5PO, ATP6V0C, ATP6V0D1, ATP6V1A, ATP6V1B2, ATP6V1C1, ATP6V1D, ATP6V1G1, ATP6V1H, ATP8B3, AUH, AXDND1, B2M, B3GNT3, B4GALT4, BAG4, BAG6, BANF1, BANF2, BASP1, BBOF1, BBS4, BCAP29, BCAT2, BCS1L, BHMT, BLMH, BLVRB, BOLA3, BPHL, BPIFA3, BRI3, BZW1, C3, CAB39, CABYR, CALM3, CALR, CALU, CAMK2A, CAMK4, CAPG, CAPN11, CAPN15, CAPN5, CAPNS1, CAPZA1, CAPZA3, CAPZB, CARHSP1, CARS2, CAST, CATIP, CATSPERT, CBR1, CBR4, CBY2, CCDC116, CCDC136, CCDC150, CCDC18, CCDC38, CCDC39, CCDC63, CCDC81, CCDC91, CCHCR1, CCIN, CCS, CCT3, CCT4, CCT6A, CCT6B, CCT7, CCT8L2, CD47, CD59, CD9, CDC37, CDC42, CDC50A, CDH1, CDSN, CENPA, CENPV, CEP135, CEP76, CEP95, CETN1, CETN2, CFAP107, CFAP119, CFAP141, CFAP161, CFAP184, CFAP206, CFAP210, CFAP44, CFAP46, CFAP52, CFAP53, CFAP54, CFAP58, CFAP65, CFAP69, CFAP70, CFAP74, CFAP77, CFAP97D1, CFD, CFL1, CFL2, CHCHD3, CHCHD5, CHDH, CHMP3, CHRDL2, CIBAR1, CIMAP1A, CIMAP1B, CIMIP2A, CIMIP2C, CIMIP4, CISD1, CIT, CKAP4, CKB, CKS1B, CLEC16A, CLGN, CLIP4, CLMN, CLPP, CLTA, CLTC, CLU, CLXN, CMPK1, CNEP1R1, CNOT1, CNTRL, COASY, COIL, COL18A1, COPS4, COQ3, COQ6, COQ9, COX4I1, COX5B, COX6B2, COX6C, COX7A2, COX7A2L, COX7C, CP, CPA5, CPB2, CPD, CPE, CPT1B, CPT2, CPVL, CRABP1, CRAT, CREG1, CRISP1, CRISP2, CRK, CRYL1, CRYM, CRYZ, CS, CSNK1A1, CSNK1G1, CSNK2A1, CSNK2A2, CSNK2B, CST11, CST6, CT83, CTBS, CTSB, CTSD, CTSH, CTSL, CUL3, CUL4B, CUTA, CYB561, CYB5B, CYB5D1, CYBRD1, CYCS, CYSTM1, D2HGDH, DAZAP1, DBI, DCAF1, DCAF7, DCST1, DCST2, DCTN2, DCTN3, DCTN5, DCUN1D1, DDAH2, DDT, DDX1, DDX5, DECR1, DEFB1, DEFB125, DEFB128, DEFB129, DEMA1, DESI1, DGUOK, DHCR7, DHODH, DHRS7B, DKKL1, DLD, DMAC2L, DNAH1, DNAH10, DNAH17, DNAH8, DNAI2, DNAI4, DNAI7, DNAJA1, DNAJA2, DNAJA3, DNAJB13, DNAJB6, DNAJB8, DNAJC11, DNAJC30, DNAJC5B, DNAJC5G, DNAL1, DNAL4, DNASE1L1, DNM3, DNPEP, DOLPP1, DPP3, DPY19L1, DPY19L2, DPY30, DRAM1, DRC1, DRC10, DRC2, DRC3, DRC4, DSC2, DTD1, DTYMK, DYDC1, DYNLL1, DYNLL2, DYNLRB2, DYNLT1, DYNLT2, ECH1, ECHS1, EEF1A1, EFCAB3, EFCAB5, EFHC1, EFNA1, EFR3A, EHD4, EIF1AY, EIF3F, EIF3I, EIF3M, EIF4A1, EIF4E, EIF5A, EIF6, EIPR1, ELSPBP1, ENKUR, ENO1, ENO3, ENTR1, EPPIN, EPS15, EPS8, ERI3, ERO1A, ERP44, ETF1, ETFA, ETFB, ETFDH, EYA2, FAAH, FABP3, FAF1, FAM161A, FAM162A, FAM185A, FAM221B, FAM3C, FAM3D, FAM81B, FARS2, FCGBP, FDPS, FDX1, FDX2, FDXR, FER, FGG, FH, FHL1, FIS1, FKBP1A, FN1, FNDC8, FOLR2, FSCN3, FTH1, FTMT, FUNDC2, FUT8, FZR1, G6PC3, GALC, GALNS, GALNT4, GAPDH, GARIN1A, GARIN2, GARIN3, GARIN4, GARIN5A, GARIN5B, GAS6, GATD3, GBA1, GCDH, GCLM, GCNT1, GFM1, GFUS, GGCT, GGH, GGPS1, GGT1, GHITM, GK, GLA, GLB1, GLB1L3, GLG1, GLIPR1L2, GLIPR2, GLMN, GLRX5, GLUD1, GLUL, GLYR1, GMPR2, GNB1, GNPAT, GNPDA2, GNS, GOT1L1, GOT2, GPC2, GPD1, GPD2, GPI, GPM6A, GPX4, GPX5, GPX6, GRINA, GRK3, GRPEL1, GSG1, GSN, GSR, GSS, GSTK1, GSTM3, GSTO2, GSTP1, GSTT4, GSTZ1, H2AC20, H3-3A, HADH, HADHA, HADHB, HAL, HAPLN1, HDAC11, HDDC2, HDHD5, HEATR4, HEXA, HEXB, HIBCH, HINT2, HIP1R, HMGB1, HMGB2, HMGB3, HMOX2, HNRNPA2B1, HNRNPM, HPRT1, HPX, HSBP1, HSCB, HSD17B10, HSD17B12, HSD17B13, HSDL2, HSP90AA1, HSP90AB1, HSP90B1, HSPA12A, HSPA13, HSPA1L, HSPA2, HSPA4, HSPA4L, HSPB9, HUWE1, HYDIN, ICMT, IDE, IDH2, IDH3B, IFT22, IGBP1, IL4I1, ILRUN, IMPA1, IPO5, IQCF3, IQCF5, IQCF6, IQCN, IQGAP1, IQUB, IRGC, ISCA1, ISCU, ISOC2, ITPA, IZUMO3, JUP, KGD4, KIFC3, KLHL10, KLHL21, KLHL28, KNSTRN, KPNA3, KRT10, KRT17, KRT18, KRT2, KRT3, KRT4, KRT74, KRT8, LACTB2, LALBA, LAMP1, LAMP2, LANCL1, LANCL2, LAP3, LCLAT1, LCMT1, LCN12, LCN6, LCN8, LDHAL6B, LDHB, LDHC, LEMD1, LETM1, LETM2, LHB, LIN7A, LIPE, LIPT2, LMF2, LMNA, LONP1, LPP, LRP2BP, LRRC1, LRRC23, LRRC51, LRRC57, LRRC71, LRRCC1, LRRD1, LRRIQ3, LRRIQ4, LRTM3, LTA4H, LTF, LUZP2, LXN, LY6K, LYPD4, LYPLA1, LYRM4, LYRM7, LYRM9, LYZL4, LYZL6, LZTFL1, MACROD1, MAIP1, MAN2B1, MAN2B2, MAN2C1, MARCHF5, MAT2A, MBLAC2, MCAT, MCCC1, MCCC2, MCEE, MECR, METAP1D, MFGE8, MGAT1, MGST3, MICOS13, MICU1, MIMS1, MINDY3, MKRN2, MLF2, MMAB, MMEL1, MMP7, MNS1, MORN2, MORN5, MOSPD3, MPC2, MPV17, MROH1, MROH2B, MS4A13, MS4A14, MSMB, MSRA, MT-ATP6, MT-ATP8, MT-CO1, MT-CO2, MT-CO3, MT-CYB, MT-ND1, MT-ND2, MT-ND3, MT-ND4, MT-ND5, MT-ND6, MTCH1, MTCH2, MTRES1, MTX2, MUC2, MYCBP, MYCBPAP, MYDGF, MYL6B, MYO1B, NADK2, NAE1, NAP1L1, NAP1L4, NAPA, NAPG, NAXD, NAXE, NDC1, NDUFA1, NDUFA11, NDUFA2, NDUFA3, NDUFA5, NDUFA6, NDUFA7, NDUFAB1, NDUFAF4, NDUFB2, NDUFB3, NDUFB4, NDUFB5, NDUFB6, NDUFB7, NDUFC2, NDUFS1, NDUFS2, NDUFS3, NDUFS4, NDUFS5, NDUFS6, NDUFS7, NDUFV2, NFS1, NFXL1, NIF3L1, NIPSNAP2, NIT1, NIT2, NKIRAS2, NLN, NLRX1, NME4, NME5, NME7, NPC2, NPPC, NPTN, NQO2, NSF, NSFL1C, NT5C, NT5C1B, NT5M, NTAN1, NTMT1, NUBP2, NUCB1, NUDCD2, NUDT18, NUDT5, NUP188, NUP205, NUP210L, NUP37, NUP54, NUTF2, OAT, OAZ3, OCIAD1, ODAD1, ODAD2, ODAD3, ODAD4, ODF1, ODF2, OGDH, OPA3, OPLAH, OXCT1, OXR1, PA2G4, PACRG, PAFAH1B1, PARK7, PBLD, PCBP1, PCBP2, PCCA, PCCB, PCK2, PCMT1, PCSK4, PCYT1A, PCYT2, PDCD5, PDCD6IP, PDE10A, PDE6D, PDHA1, PDK3, PDLIM5, PDP1, PDXDC1, PDZD9, PEBP1, PEBP4, PELO, PEMT, PFDN2, PFDN5, PFDN6, PFKM, PFN1, PFN3, PGAM1, PGAM5, PGK1, PGK2, PGM1, PGP, PGRMC1, PHB1, PHB2, PHF7, PHGDH, PHKG2, PHPT1, PHTF1, PHTF2, PHYKPL, PI4K2A, PICALM, PIERCE1, PIERCE2, PIP4K2C, PISD, PITHD1, PITPNA, PIWIL1, PKD2L2, PKM, PLA2G6, PLAGL2, PLBD1, PLBD2, PLCD4, PLCZ1, PLIN3, PLP1, PLPP1, PLPPR2, PLS3, PMM2, PMPCB, POC1B, POC5, POR, PPA2, PPCDC, PPEF1, PPIA, PPIB, PPIF, PPIL1, PPIL3, PPM1B, PPM1J, PPOX, PPP1CA, PPP1CB, PPP1R10, PPP1R16A, PPP1R9B, PPP2CA, PPP2CB, PPP2R1A, PPP2R2A, PPP2R5A, PPP2R5C, PPP3CA, PPP3R2, PPP4C, PPP4R1, PPP6R3, PRDX4, PRDX5, PRICKLE4, PRKACA, PRKAG1, PRKAR1A, PRKAR1B, PRKAR2A, PRKCD, PRM1, PRM2, PROK2, PROS1, PRPS1, PRPS1L1, PRSS2, PRSS37, PRSS50, PRUNE1, PRXL2A, PSAP, PSMA2, PSMA4, PSMA5, PSMA6, PSMA7, PSMA8, PSMB2, PSMB3, PSMB4, PSMB5, PSMB6, PSMB7, PSMC1, PSMC2, PSMC4, PSMC6, PSMD1, PSMD11, PSMD14, PSMD2, PSMD3, PSMD4, PSMD7, PSMD9, PSMF1, PSMG1, PSPH, PTBP1, PTCHD3, PTDSS2, PTGDS, PTPA, PTRH2, PURA, PUS7, PXMP2, PYCR3, PYGB, QRICH2, RAB10, RAB11A, RAB11B, RAB13, RAB14, RAB15, RAB1A, RAB28, RAB2A, RAB2B, RAB35, RAB3A, RAB3B, RAB4A, RAB4B, RAB5A, RAB5C, RAB7A, RAB8A, RABIF, RABL3, RAC1, RACK1, RAD23B, RADX, RAE1, RALA, RALB, RALGAPB, RAN, RANBP1, RANBP17, RANGRF, RBBP4, RBCK1, RCN2, RDH13, RDH14, RDX, REEP6, RELCH, REXO2, RGS22, RHOA, RIBC2, RIDA, RIIAD1, RIT1, RMDN2, RNASE9, RNF126, RNF139, RNF151, RNF38, RNH1, RNPEP, ROMO1, ROPN1, ROPN1L, RPE, RPL15, RPL3, RPL5, RPL7, RPLP0, RPN1, RPS12, RPS15, RPS18, RPS4X, RPS5, RSPH14, RSPH6A, RSPH9, RTCB, RTRAF, RTTN, RUVBL1, RUVBL2, S100A12, S100A16, S100A6, SAR1A, SAR1B, SARAF, SAXO4, SAXO5, SBDS, SCAMP2, SCCPDH, SCN2A, SCO2, SCPEP1, SDCBP, SDF2L1, SDF4, SDHC, SDHD, SDR39U1, SEC11A, SEC13, SEC31A, SEC61B, SELENOV, SENP8, SEPHS1, SEPTIN4, SEPTIN5, SEPTIN7, SERHL2, SERPINA1, SERPINB10, SERPINB6, SERPINE2, SERPINF2, SERPINI2, SET, SGSH, SH3GLB1, SIAH1, SIRT5, SKIC8, SKP1, SLC16A1, SLC17A5, SLC25A12, SLC25A19, SLC25A20, SLC25A22, SLC25A3, SLC25A31, SLC25A32, SLC25A35, SLC25A37, SLC25A4, SLC25A41, SLC25A6, SLC33A1, SLC35B1, SLC35G6, SLC36A1, SLC37A4, SLC3A2, SLFNL1, SMCP, SMDT1, SMIM12, SMPD4, SNAP23, SNAP25, SNAP47, SNCB, SNRPD1, SNRPD2, SNRPF, SNRPG, SNRPN, SOD1, SOD3, SORD, SORT1, SPA17, SPACA1, SPACA4, SPACA5, SPACDR, SPAG11B, SPAG9, SPAM1, SPATA18, SPATA19, SPATA24, SPATA3, SPATA31F3, SPATA32, SPATA6, SPATA7, SPATC1L, SPCS3, SPEF2, SPESP1, SPMAP2, SPMAP2L, SPMIP7, SPMIP8, SPMIP9, SPPL2A, SPR, SQOR, SRPK1, SSBP1, SSMEM1, STARD6, STAT4, STK33, STOML2, STUB1, STX16, STX1B, STX2, STX5, STXBP2, STYXL1, SUCLA2, SUCLG1, SUCLG2, SUGCT, SUN5, SUOX, SURF1, SYN1, SYNGR4, SYNJ2BP, SYPL1, TAGLN2, TALDO1, TAMM41, TANGO2, TBC1D21, TBC1D31, TBC1D7, TBCB, TBCD, TBL2, TCP1, TECR, TEKT1, TEKT2, TEKT3, TEKT5, TEKTL1, TENT5C, TES, TEX13B, TEX26, TEX29, TEX47, TEX50, TFAM, THBS1, TIMM21, TIMM22, TIMM44, TIMP2, TIPE1, TIPRL, TKT, TM4SF1, TMBIM6, TMCO2, TMED10, TMEM126A, TMEM141, TMEM167A, TMEM185A, TMEM191C, TMEM209, TMEM230, TMEM33, TMEM38B, TMEM41A, TMEM65, TMEM70, TMPRSS2, TNP2, TOMM22, TOMM34, TOMM40, TOMM5, TOMM7, TOMM70, TPI1, TPP1, TPPP2, TPT1, TRAPPC3, TRAPPC8, TRIM17, TRIM36, TRIM45, TSFM, TSLIG1, TSNAXIP1, TSPAN8, TSPO, TSSK1B, TSSK4, TSSK6, TTC29, TTC38, TUBA1A, TUBA4A, TUBB2B, TUBB4A, TUBB4B, TWSG1, TXN, TXNDC17, TXNDC2, TXNDC8, TXNRD1, TXNRD3, UBA1, UBA3, UBA5, UBE2D2, UBE2V1, UBR4, UBTD2, UBXN4, UCHL1, UCHL3, UFSP1, UGP2, UQCC1, UQCR10, UQCRB, USE1, USP7, USP8, VAMP3, VAMP4, VAPA, VAPB, VAT1, VCAM1, VDAC1, VDAC2, VDAC3, VKORC1L1, VPS29, VPS35, VPS4A, VRK3, VWA8, WDFY1, WDR37, WDR48, WDR77, WDR93, XPO1, XPO4, YKT6, YOD1, YPEL1, YWHAE, YWHAZ, ZAN, ZBBX, ZC2HC1B, ZDHHC20, ZFPL1, ZMYND10, ZMYND12, ZPBP, ZPBP2
Column: supplemental_tables_2-13.xlsx-Table_S4_-_Pig-Gene_Symbol

Genes (1729): AADAT, AASS, ABCA13, ABCB10, ABCB8, ABCC12, ABCE1, ABCG2, ABHD1, ABHD11, ABHD14B, ABHD16A, ABHD16B, ABHD17A, ABLIM2, ACACB, ACAD9, ACADL, ACADM, ACADS, ACADVL, ACAT1, ACBD3, ACE, ACLY, ACO1, ACO2, ACOT13, ACOT2, ACOT4, ACOT7, ACOT9, ACP1, ACP7, ACRBP, ACRV1, ACSL3, ACSL5, ACSL6, ACSS1, ACSS3, ACTA2, ACTB, ACTL10, ACTL7A, ACTL7B, ACTN4, ACTR1A, ACTR2, ACTR3, ACTRT1, ACTRT2, ACTRT3, ADAM20, ADAM32, ADAM7, ADCK5, ADCY10, ADGB, ADGRL3, ADISSP, ADM, ADO, ADPRS, ADSS1, AFAP1, AFG3L2, AGA, AGK, AGPAT2, AGPAT5, AGRN, AHCY, AHCYL2, AHNAK, AHSG, AK1, AK2, AK3, AK7, AK8, AKAP1, AKAP3, AKAP4, AKR1B1, AKR1E2, AKR7A2, ALB, ALDH1A2, ALDH2, ALDH4A1, ALDH5A1, ALDH6A1, ALDH7A1, ALDH9A1, ALMS1, ALPL, AMACR, ANGEL2, ANKAR, ANKEF1, ANKMY1, ANKRD42, ANKRD9, ANXA2, ANXA5, ANXA6, AP1B1, AP1G1, AP1M1, AP1S2, AP2A1, AP2A2, AP2S1, AP3D1, AP3S1, AP4B1, AP4S1, APMAP, APOO, APOOL, AQP7, ARF4, ARF5, ARFIP1, ARG2, ARHGAP1, ARHGDIA, ARHGEF6, ARL1, ARL13B, ARL2, ARL3, ARL4A, ARL6IP5, ARL9, ARMC12, ARMC3, ARMC6, ARMC8, ARMH1, ARPC3, ARPC5, ARSA, ART3, ASAH1, ASPH, ASPSCR1, ASRGL1, ATAD1, ATF6, ATL1, ATL3, ATP11C, ATP13A1, ATP1A2, ATP1A3, ATP1A4, ATP1B3, ATP2A2, ATP2B4, ATP5F1A, ATP5F1B, ATP5F1D, ATP5F1E, ATP5ME, ATP5MG, ATP5MJ, ATP5PB, ATP5PD, ATP5PF, ATP5PO, ATP6AP1, ATP6AP2, ATP6V0A2, ATP6V0D1, ATP6V1A, ATP6V1B2, ATP6V1D, ATP6V1E2, ATP6V1G1, ATP6V1H, ATP8B3, ATPAF2, ATR, ATRAID, AUH, AXDND1, B4GALT1, B4GALT4, B9D1, BANF1, BBOF1, BBS1, BBS7, BCAP29, BCAP31, BCAT1, BCL2L13, BCL2L14, BCS1L, BDH1, BICD2, BLVRA, BLVRB, BNIP1, BOLA3, BPHL, BPIFA3, BPNT1, BSG, BSPRY, BTBD16, C16orf78, C16orf96, C1QBP, C1orf56, C2orf69, C2orf81, C3, C4orf36, C6orf163, CA2, CA3, CABCOCO1, CAMK1D, CAMK4, CAND1, CAPNS1, CAPZA1, CAPZA3, CAPZB, CARHSP1, CARM1, CARS2, CATIP, CBR3, CBR4, CBY2, CCDC116, CCDC121, CCDC136, CCDC146, CCDC15, CCDC166, CCDC175, CCDC178, CCDC180, CCDC183, CCDC188, CCDC38, CCDC39, CCDC40, CCDC60, CCDC63, CCDC7, CCDC74B, CCDC81, CCDC83, CCDC85B, CCDC88B, CCDC91, CCHCR1, CCIN, CCN1, CCNY, CCT2, CCT3, CCT5, CCT6A, CCT6B, CCT7, CCT8, CCT8L2, CD47, CD82, CD9, CDC14B, CDC50A, CDH1, CDO1, CEP135, CEP162, CEP295, CEP44, CEP70, CEP95, CES5A, CFAP100, CFAP107, CFAP119, CFAP126, CFAP144, CFAP161, CFAP184, CFAP210, CFAP221, CFAP263, CFAP299, CFAP43, CFAP44, CFAP47, CFAP52, CFAP53, CFAP54, CFAP57, CFAP58, CFAP61, CFAP65, CFAP68, CFAP69, CFAP74, CFAP77, CFAP90, CFAP91, CFAP92, CFAP95, CFAP99, CFB, CFH, CGREF1, CHCHD3, CHCHD6, CHDH, CHID1, CIAPIN1, CIMAP1A, CIMAP1B, CIMAP1D, CIMAP2, CIMAP3, CIMIP2A, CIMIP2C, CIMIP4, CISD1, CISD3, CKB, CKLF, CLEC16A, CLEC4E, CLGN, CLHC1, CLMN, CLN3, CLPB, CLTA, CLTC, CLU, CLYBL, CMPK1, CMTM2, CNDP2, CNEP1R1, CNIH4, CNOT1, CNP, CNTFR, CNTRL, COASY, COL18A1, COLEC11, COPA, COPS4, COPS5, CORO1A, COX16, COX20, COX7A1, CPA5, CPM, CPNE3, CPOX, CPPED1, CPQ, CPT1B, CPT2, CPTP, CPVL, CRAT, CREG1, CRELD2, CRISP2, CRYAB, CS, CSE1L, CSN1S1, CSN2, CSNK1A1, CSNK2A2, CSPP1, CST6, CTDNEP1, CTF1, CTNNB1, CTSB, CTSF, CTSV, CUL3, CUTA, CUTC, CXorf58, CXorf65, CYB5B, CYLC1, CYLC2, CYSTM1, D2HGDH, DARS2, DAZAP1, DBI, DCAF12, DCAF7, DCAKD, DCDC2C, DCST2, DCTN1, DCTN2, DCTN4, DCTN5, DCTN6, DCUN1D1, DDB1, DDHD1, DDI1, DDOST, DDR1, DDT, DDX5, DEFB108B, DEFB116, DEFB119, DEMA1, DERL1, DGAT2L6, DGKA, DHFR, DHODH, DHRS11, DHRS7B, DHTKD1, DIABLO, DKKL1, DLAT, DLD, DLEC1, DLST, DMAC2L, DMBT1, DNAH1, DNAH10, DNAH12, DNAH14, DNAH17, DNAH2, DNAH3, DNAH6, DNAH7, DNAH8, DNAI1, DNAI2, DNAI3, DNAI4, DNAJA3, DNAJA4, DNAJB11, DNAJB13, DNAJB2, DNAJB4, DNAJB6, DNAJB8, DNAJB9, DNAJC11, DNAJC3, DNAJC5B, DNAJC5G, DNAL4, DNALI1, DNASE1L1, DNASE1L3, DNHD1, DNM2, DNPEP, DPP3, DPP4, DPY19L2, DPY30, DPYSL2, DRC1, DRC11, DRC11L, DRC2, DRC3, DRC5, DRC7, DRC8, DRC9, DSG1, DTD1, DTYMK, DUSP21, DYDC1, DYDC2, DYNC1H1, DYNLRB2, DYNLT2, DYNLT2B, ECHDC1, ECI1, ECI2, EDDM13, EDIL3, EEF1A1, EEF1E1, EEF1G, EEFSEC, EFCAB10, EFCAB14, EFCAB5, EFCAB6, EFCAB8, EFHB, EFHC1, EFHC2, EFNA1, EFR3A, EFR3B, EHD1, EIF3A, EIF3B, EIF3C, EIF3D, EIF3E, EIF3F, EIF3K, EIF3L, EIF3M, EIF4A1, EIF4H, EIF6, ELOB, ELSPBP1, EME2, ENO1, ENO2, ENO3, ENO4, ENPP3, ENPP5, ENTPD1, EPPIN, ERI3, ERICH2, ERP27, ESD, ESPN, ETFA, ETFB, ETFRF1, EVI5L, EZR, F5, FABP3, FABP5, FAM161A, FAM162A, FAM170A, FAM170B, FAM186A, FAM227B, FAM3C, FAM81B, FARSA, FASN, FBXL13, FBXL8, FBXO36, FBXW10B, FBXW9, FDPS, FDX1, FER1L5, FH, FHIT, FHL1, FIS1, FKBP1A, FLAD1, FLNB, FMR1NB, FNDC8, FNTA, FSCB, FSCN3, FSIP2, FTMT, FUCA1, FUNDC2, FURIN, FXR1, G6PD, GAA, GALC, GALK1, GALM, GALNS, GALNT3, GALNTL5, GANAB, GAPDH, GAPDHS, GARIN1A, GARIN2, GARIN3, GARIN4, GARIN5A, GARIN5B, GATAD2A, GATB, GATC, GCDH, GCK, GCLM, GCN1, GDE1, GDI1, GDPD1, GEMIN4, GEMIN6, GET3, GGACT, GGH, GHITM, GLB1, GLIPR1L2, GLRX3, GLRX5, GLT6D1, GLT8D1, GML, GNAO1, GNB4, GNPAT, GNS, GOLT1B, GORASP2, GOT1L1, GPD2, GPM6B, GPR161, GPX3, GPX4, GPX5, GPX6, GRHPR, GRIP1, GRP, GRPEL1, GSG1, GSK3A, GSK3B, GSN, GSR, GSTM3, GSTM4, GSTT4, GSTZ1, GUK1, H1-4, H1-5, H2AC21, H2AL3, H2AZ2, H2BC3, HADH, HADHA, HAGH, HDDC2, HDHD3, HDHD5, HEATR9, HECTD2, HERC4, HEXA, HEXB, HHAT, HIBADH, HIBCH, HIGD1A, HIKESHI, HINT1, HINT2, HIP1, HK1, HK2, HKDC1, HMOX2, HMX3, HNRNPA2B1, HNRNPF, HNRNPH2, HNRNPK, HNRNPL, HNRNPM, HNRNPU, HPX, HSBP1, HSCB, HSD17B10, HSD17B12, HSD17B8, HSDL1, HSDL2, HSP90AA1, HSP90AB1, HSP90B1, HSPA13, HSPA1B, HSPA1L, HSPA2, HSPA4, HSPA4L, HSPA5, HSPA8, HSPA9, HSPB1, HSPB9, HSPD1, HSPE1, HSPH1, HTATIP2, HTD2, HTRA1, HTRA2, HYDIN, HYOU1, IARS2, IBA57, IDH3A, IDH3G, IDI1, IER3IP1, IFT122, IFT172, IFT20, IFT27, IFT54, IFT56, IFT80, IFT81, IFT88, IGSF5, IL12A, IL12B, IL4I1, IL6ST, ILRUN, IMMP1L, IMMT, IMPA1, INPP5K, IP6K1, IPO4, IPO5, IQANK1, IQCF1, IQCK, IQCN, IQGAP2, IQUB, IRGC, ISCA2, ISOC2, ISYNA1, ITPRIPL1, IZUMO1, IZUMO2, JAGN1, JAM3, JCHAIN, JOSD2, JUP, KARS1, KCNU1, KERA, KIAA1217, KIF15, KIF3B, KLHDC9, KLHL10, KPNA3, KPNA4, KRT1, KRT10, KRT13, KRT15, KRT18, KRT2, KRT5, KRT7, KRT76, KRT77, KRT78, KYAT3, L2HGDH, LACTB, LACTB2, LALBA, LAMP1, LAMP2, LANCL2, LAP3, LBR, LCN12, LCN2, LCP1, LDHAL6B, LELP1, LEMD1, LETM1, LETM2, LETMD1, LGALS3BP, LGMN, LIG3, LIN7A, LIPE, LIPJ, LIPT2, LKAAEAR1, LMNA, LMNTD1, LONP1, LPCAT3, LPL, LPP, LRCOL1, LRGUK, LRP2, LRPAP1, LRRC14, LRRC17, LRRC18, LRRC23, LRRC28, LRRC37A, LRRC43, LRRC51, LRRC57, LRRC59, LRRC63, LRRC69, LRRC71, LRRC74A, LRRCC1, LRRD1, LRRIQ3, LTA4H, LTF, LTN1, LUC7L2, LY6K, LYPD4, LYPLA1, LYPLAL1, LYRM4, LYRM9, LYZL4, LZTFL1, MACROD1, MAIP1, MAL2, MAN2A1, MAN2B1, MAN2C1, MANBA, MANF, MAOA, MARCHF10, MARS2, MATN4, MBD1, MBLAC2, MCAT, MCCC1, MCCC2, MDH1, MDH1B, MDH2, ME2, MECR, MEMO1, METTL26, MEX3D, MFF, MFGE8, MGST3, MICOS13, MIF, MIPEP, MISO1, MIX23, MKRN1, MKS1, MLEC, MLF1, MLST8, MLYCD, MMAA, MMAB, MMEL1, MMUT, MNMIP1, MNS1, MORN2, MORN3, MOSPD2, MPC2, MPI, MRI1, MROH7, MS4A14, MS4A5, MSMB, MSRA, MT-ATP6, MT-ATP8, MT-CO1, MT-CO2, MT-CO3, MT-CYB, MT-ND1, MT-ND2, MT-ND3, MT-ND4, MT-ND5, MTCH1, MTCH2, MTG1, MTHFD2L, MTRES1, MTRF1L, MTX1, MTX2, MUC1, MYCBP, MYCBPAP, MYG1, MYH10, MYH14, MYH9, MYL6, MYO3B, MYORG, NAA11, NAA25, NADK2, NAE1, NAGA, NAGLU, NANS, NAPA, NAPB, NAPEPLD, NAPG, NARS1, NARS2, NASP, NAXD, NAXE, NCSTN, NDC1, NDRG3, NDUFA10, NDUFA11, NDUFA12, NDUFA2, NDUFA6, NDUFA7, NDUFA8, NDUFA9, NDUFAB1, NDUFAF3, NDUFAF4, NDUFAF5, NDUFAF7, NDUFB1, NDUFB10, NDUFB11, NDUFB3, NDUFB4, NDUFB8, NDUFB9, NDUFS1, NDUFS2, NDUFS3, NDUFS4, NDUFS7, NDUFS8, NDUFV1, NDUFV3, NEFL, NEFM, NFXL1, NGF, NGLY1, NIF3L1, NIPSNAP1, NIPSNAP3B, NIT2, NKIRAS2, NME3, NME5, NME7, NME8, NNT, NOBOX, NOXRED1, NPC2, NPEPPS, NPNT, NPTN, NQO1, NRDC, NSF, NSFL1C, NSUN7, NT5C1B, NT5C3B, NT5E, NTF3, NUBPL, NUCB2, NUDCD2, NUDT18, NUDT2, NUDT8, NUDT9, NUP188, NUP205, NUP210L, NUP35, NUP58, NUP62, NUP98, NXN, OAT, OAZ3, OCIAD1, ODAD1, ODAD2, ODAD3, ODAD4, ODF1, ODF2, OGDH, OLA1, OLFML2A, OPA3, OPLAH, OSBP2, OSGEPL1, OSTF1, OTUB2, OXCT1, OXNAD1, OXSM, OXSR1, P4HB, PABPC1, PACRG, PACS1, PACSIN2, PAFAH1B1, PAIP1, PAM, PAOX, PARK7, PARL, PARS2, PASD1, PASK, PATE1, PBXIP1, PC, PCBP1, PCBP2, PCCA, PCCB, PCMT1, PCNX4, PCYT1A, PDCL2, PDE10A, PDE6D, PDF, PDGFA, PDGFD, PDHA1, PDHA2, PDIA3, PDK1, PDK2, PDK3, PDP1, PDZD9, PEBP4, PEF1, PEPD, PFDN1, PFDN6, PFKL, PFKM, PFKP, PFN2, PFN3, PFN4, PGAM1, PGAM5, PGK1, PGK2, PGLYRP1, PGM1, PGM2, PGP, PGRMC2, PGS1, PHB2, PHLDB3, PHPT1, PI4K2A, PI4K2B, PI4KA, PIERCE2, PIGG, PIM1, PIP, PIP4K2B, PISD, PITRM1, PIWIL1, PKM, PLA2G6, PLA2G7, PLBD2, PLCD4, PLCZ1, PLEC, PLEKHA7, PLOD1, PLP1, PLP2, PLPBP, PMM2, PMPCA, PMPCB, PNLIPRP3, PNPLA7, PNPT1, POC1A, POC1B, POLDIP2, POLG2, POR, PP2D1, PPA2, PPEF1, PPIB, PPIL6, PPM1A, PPME1, PPP1CA, PPP1CB, PPP1CC, PPP1R2, PPP1R36, PPP1R7, PPP2CA, PPP2R1A, PPP2R1B, PPP2R2A, PPP2R2B, PPP2R3C, PPP2R5A, PPP2R5C, PPP2R5E, PPP4R1, PPP6C, PPT1, PRAF2, PRCP, PRDX4, PRDX6, PRELID3B, PREP, PRICKLE2, PRKACA, PRKACB, PRKAG2, PRKAR1B, PRKAR2A, PRKCD, PRKCSH, PRKX, PRM2, PRMT5, PRNP, PROCA1, PROS1, PRPS2, PRPSAP1, PRSS1, PRSS23, PRSS37, PRSS38, PRSS48, PRSS50, PRSS54, PRSS8, PRXL2A, PRXL2B, PSAP, PSAT1, PSEN1, PSMA1, PSMA2, PSMA5, PSMA6, PSMB1, PSMB4, PSMB6, PSMB7, PSMC1, PSMC2, PSMC4, PSMC5, PSMC6, PSMD1, PSMD11, PSMD12, PSMD13, PSMD2, PSMD3, PSMD4, PSMD5, PSMD7, PSMD8, PSMD9, PSME4, PSMG1, PTBP1, PTBP3, PTEN, PTGES2, PTGR2, PTP4A1, PTRHD1, PTTG1IP, QPCTL, QRICH2, QSOX1, RAB11A, RAB15, RAB17, RAB18, RAB1A, RAB28, RAB2A, RAB2B, RAB35, RAB4B, RAB5C, RAB7A, RAB8A, RAB8B, RAC1, RACGAP1, RAE1, RALA, RANBP17, RANGRF, RAP2C, RBBP4, RBM4B, RBP4, RCC1, RDH11, RDH14, REEP6, REXO2, RGS22, RGSL1, RHCG, RHOA, RIBC2, RIDA, RNASE4, RNF126, RNH1, ROGDI, ROMO1, ROPN1L, RP2, RPGR, RPIA, RPL11, RPL18, RPL27, RPL37A, RPL6, RPLP0, RPLP2, RPN2, RPS10, RPS12, RPS20, RPS24, RPS3, RPS3A, RPS5, RPS8, RPS9, RPSA, RRBP1, RSPH1, RSPH10B, RSPH14, RSPH3, RSPH6A, RSPH9, RTCB, RTN3, RUNDC3A, RUVBL2, S100A12, S100A7, S100A8, S100A9, SAMD15, SAMM50, SAR1B, SAXO4, SAXO5, SAXO6, SBDS, SCAMP2, SCAMP3, SCARB2, SCFD1, SCN2A, SCRG1, SDHA, SDHC, SDHD, SDR39U1, SDS, SEC11A, SEC13, SEC22B, SEC61A2, SEC63, SELENOF, SELENOV, SEMA3D, SEMA3G, SEPTIN10, SEPTIN11, SEPTIN12, SEPTIN7, SERAC1, SERPINA1, SERPINB1, SERPIND1, SERPINE2, SESN3, SF3B3, SFRP2, SFXN1, SFXN2, SFXN3, SFXN4, SH3BGRL3, SH3GLB1, SIAE, SIRT3, SIRT5, SLC12A3, SLC16A1, SLC16A7, SLC22A14, SLC25A1, SLC25A10, SLC25A11, SLC25A12, SLC25A13, SLC25A19, SLC25A22, SLC25A25, SLC25A26, SLC25A3, SLC25A31, SLC25A32, SLC25A37, SLC25A4, SLC25A41, SLC25A42, SLC25A44, SLC25A46, SLC25A5, SLC25A51, SLC25A6, SLC26A6, SLC26A8, SLC2A4, SLC2A5, SLC30A1, SLC30A3, SLC35B1, SLC38A4, SLC38A9, SLC3A2, SLC44A5, SLC49A3, SLC4A11, SLC6A16, SLC6A6, SLC9B1, SLCO6A1, SLFNL1, SLIT3, SMAP1, SMPD4, SMPDL3A, SNAP23, SNAP29, SNCA, SNRPD1, SNRPD3, SNTN, SNX6, SOD1, SOD2, SORD, SPA17, SPACA1, SPACA4, SPAG16, SPAG17, SPAG4, SPAG6, SPAG8, SPAM1, SPATA17, SPATA18, SPATA20, SPATA24, SPATA31F3, SPATA4, SPATA45, SPATA6L, SPATS1, SPCS1, SPCS3, SPEF2, SPEM1, SPEM2, SPESP1, SPG7, SPINK14, SPINK6, SPINT4, SPMAP1, SPMAP2, SPMAP2L, SPMIP11, SPMIP3, SPMIP4, SPMIP6, SPMIP7, SPMIP8, SPMIP9, SPOCK1, SPP1, SPRYD4, SPZ1, SQOR, SRI, SRP68, SRPK1, SRPK2, SRR, SSBP1, SSMEM1, SSNA1, STARD10, STARD9, STAT4, STK10, STK33, STK39, STKLD1, STOM, STOML2, STPG1, STPG2, STPG3, STPG4, STUB1, STX12, STX2, STX7, STXBP1, STXBP2, STYXL1, SUCLG1, SUCLG2, SUGT1, SUN3, SUN5, SVIP, SYNGR4, SYNJ2BP, SYT5, TALDO1, TARS2, TATDN3, TBATA, TBC1D31, TBCD, TBL2, TCN2, TCP1, TCTN1, TDRKH, TECR, TEKT1, TEKT2, TEKT4, TEKT5, TEKTIP1, TEKTL1, TEX101, TEX26, TEX29, TEX36, TEX44, TEX46, TEX55, TFAM, TFPI, TFPI2, THEM4, THG1L, THNSL1, THOP1, THSD8, TIMM13, TIMM17B, TIMM21, TIMM44, TIMM50, TIMM9, TIMP2, TIMP3, TIPRL, TJP1, TKFC, TKT, TLCD3A, TMC5, TMCO2, TMCO5A, TMED10, TMED2, TMEM132B, TMEM144, TMEM14C, TMEM177, TMEM190, TMEM205, TMEM209, TMEM210, TMEM225, TMEM232, TMEM239, TMEM256, TMEM38B, TMEM53, TMEM65, TMEM70, TMEM81, TMEM97, TMPRSS12, TNFAIP2, TNFSF13, TNNC2, TOLLIP, TOM1, TOMM22, TOMM34, TOMM5, TPM3, TPP2, TPT1, TRAP1, TRAPPC1, TRAPPC3, TRAPPC5, TRAPPC6A, TRAPPC6B, TRAPPC8, TRIM25, TRIM42, TRIM52, TRIM69, TRIP10, TRNT1, TSFM, TSGA10, TSGA13, TSKS, TSLIG1, TSLIG3A, TSN, TSNAXIP1, TSPAN6, TSSK3, TSSK4, TTC19, TTC29, TTC7A, TTLL12, TTN, TUBA8, TUBB1, TUBB2B, TUBB3, TUBB4B, TUBB6, TXNDC17, TXNDC8, TXNL1, TXNRD1, TXNRD2, UBA1, UBA6, UBE2J1, UBE2M, UBE2N, UBQLN1, UBXN11, UBXN4, UBXN6, UBXN8, UCHL1, UCHL3, UCHL5, UCKL1, UQCC1, UQCR10, UQCR11, UQCRB, UQCRC1, UQCRQ, USE1, USP2, USP25, USP4, USP7, VAPA, VAPB, VAT1, VBP1, VCL, VCP, VDAC1, VDAC3, VKORC1, VKORC1L1, VMA12, VMAC, VNN1, VNN2, VPS13A, VPS13C, VPS25, VPS28, VPS29, VPS35, VPS4A, VRK3, WARS1, WARS2, WBP2NL, WDR1, WDR37, WDR38, WDR64, WDR87, WDR88, WDR93, WFDC2, WFDC3, WFDC8, WHAMM, WRAP73, WWP2, XDH, XPO1, XPO7, XRRA1, YBX2, YKT6, YOD1, YPEL2, YWHAB, YWHAE, YWHAG, YWHAQ, YWHAZ, ZAN, ZC2HC1B, ZDHHC20, ZMYND12, ZNF512B, ZNF703, ZNF774, ZNRD2, ZPBP, ZPBP2
Column: supplemental_tables_2-13.xlsx-Table_S5_-_Bos-Gene_Symbol

Paper: PMC12070448 (part 1 of 2)
